Source: Rummagene, which extracts columns of genes from supplementary tables. Genes are given as human symbols even where the study used another organism, and not in the table's order.

Genes (9): CTSG, CMA1, KLK8, TPSD1, TPSB2, CPA3, TPSG1, TPSAB1, GZMB
Column: v1.xml-Table_6_1-Unnamed_4

Paper: PMC4115062
